Paper: PMC10870152
Source: Rummagene, which extracts columns of genes from supplementary tables. Genes are given as human symbols even where the study used another organism, and not in the table's order.

Column: Table1.XLSX-Gene_list-MERTK
Genes (226): ABCA1 ABCC11 ABCG1 ACKR2 ADAM10 ADAM17 ADAM9 ADGRB1 AGER ALDH2 ALOX12 ALOX15 ALOX15B ALOX5 ANO3 ANO4 ANO5 ANO6 ANO7 ANO9 ANXA1 ANXA2 APOE ARG1 ARG2 ARHGEF33 ARNT ATP11A ATP11B ATP11C ATP2A1 ATP2A2 ATP2A3 ATP8A1 ATP8A2 AXL BCAR1 BSG C1QA C1QB C1QC C3 CALR CAMK2A CAMK2B CAMK2D CAMK2G CASP1 CASP3 CD14 CD24 CD274 CD300LF CD36 CD47 CD5L CDC50A CEBPB CH25H CLU CPT1A CPT1B CPT1C CREB1 CRK CRKL CX3CL1 CX3CR1 DNMT3A DOCK1 DUSP16 DUSP2 DUSP4 DUSP5 DUSP7 DUSP8 DYNLT1 EDIL3 EGLN3 ELANE ELMO1 EPO EPOR FGL2 FN1 FPR2 FPR3 GABARAP GAPDH GAS6 GATA2 GPR101 GPR132 GPR18 GULP1 HAVCR1 HAVCR2 HIF1A HMGB1 ID3 IFNB1 IGF2R IL10 IL1B IL1RN IL33 IL6 IL6R IRF3 ITGAV ITGB3 ITGB5 JAK2 KNG1 LGALS3 LGR6 LIPA LRP1 MAP2K1 MAP2K2 MAPK1 MAPK11 MAPK12 MAPK13 MAPK14 MAPK3 MAPKAPK2 MBL2 MEGF10 MEGF11 MFGE8 MPO MSR1 MTOR NCF1 NFATC1 NFATC2 NFATC3 NFATC4 NFE2L2 NLRP3 NR1H2 NR1H3 NRF1 NRP2 NTN1 ODC1 P2RY12 P2RY2 P2RY6 PBX1 PECAM1 PHACTR1 PLA2G15 PLAUR PLCG1 PLG PLGRKT PPARD PPARG PROS1 PTGER2 PTGER4 PTGS2 PTK2 PTPN11 PTPN6 QPCTL RAB14 RAB17 RAB5A RAB5B RAB5C RAB7A RAB7B RAC1 RHOA RXRA S1PR1 S1PR5 SCARB1 SCARF1 SERPINA1 SFTPD SGK1 SIAH2 SIGLEC10 SIRPA SIRPB1 SIRPG SIRT1 SIRT6 SLC16A1 SLC2A1 SLC66A1 STAB1 STAB2 TGFB1 TGFB3 TGFBRAP1 TGM2 THBS1 TIMD4 TLR3 TLR9 TNFSF13B TREM2 TYRO3 UBE2D3 UCP2 UQCRFS1 VPS11 VPS16 VPS18 VPS33A VPS39 VPS41 VPS8 VTN WDFY3 XKR4 XKR6 XKR7 XKR8 XKR9 XRCC4

Column: Table1.XLSX-GeneCards-SearchResults-Gene_Symbol
Genes (102): ABCA1 ABCC11 ABCG1 ACKR2 ADAM9 ALDH2 ALOX12 ALOX15B ANXA1 ANXA2 APOE ARHGEF33 AXL C3 CALR CASP1 CASP3 CD14 CD274 CD300LF CD47 CD5L CLU CRK DYNLT1 EDIL3 EGLN3 ELANE FGL2 FN1 FPR2 FPR3 GABARAP GAPDH GAS6 GATA2 GPR101 GPR18 HAVCR1 HMGB1 ID3 IFNB1 IGF2R IL1B IL1RN IL33 IL6 IL6R IRF3 ITGAV ITGB3 ITGB5 KNG1 LGALS3 LGR6 MBL2 MERTK MFGE8 MPO MSR1 MTOR NCF1 NFE2L2 NLRP3 NRF1 NRP2 NTN1 PHACTR1 PLAUR PLCG1 PLG PLGRKT PPARG PROS1 PTPN6 QPCTL RAB17 RHOA S1PR5 SCARB1 SCARF1 SERPINA1 SFTPD SIAH2 SIRPA SIRT1 SIRT6 TGFB1 TGFB3 TGM2 TIMD4 TLR3 TLR9 TNFSF13B TREM2 TYRO3 UBE2D3 UCP2 VTN WDFY3 XKR4 XRCC4

Column: Table1.XLSX-KEGG-KEGG
Genes (150): ABCA1 ADAM10 ADAM17 ADAM9 ADGRB1 AGER ALOX15 ALOX5 ANO3 ANO4 ANO5 ANO6 ANO7 ANO9 ARG1 ARG2 ARNT ATP11A ATP11B ATP11C ATP2A1 ATP2A2 ATP2A3 ATP8A1 ATP8A2 AXL BCAR1 BSG C1QA C1QB C1QC CALR CAMK2A CAMK2B CAMK2D CAMK2G CASP3 CD24 CD36 CD47 CDC50A CEBPB CH25H CPT1A CPT1B CPT1C CREB1 CRK CRKL CX3CL1 CX3CR1 DNMT3A DOCK1 DUSP16 DUSP2 DUSP4 DUSP5 DUSP7 DUSP8 ELMO1 EPO EPOR GAS6 GPR132 GULP1 HAVCR1 HAVCR2 HIF1A IL10 ITGAV ITGB3 ITGB5 JAK2 LIPA LRP1 MAP2K1 MAP2K2 MAPK1 MAPK11 MAPK12 MAPK13 MAPK14 MAPK3 MAPKAPK2 MEGF10 MEGF11 MERTK MFGE8 NFATC1 NFATC2 NFATC3 NFATC4 NR1H2 NR1H3 ODC1 P2RY12 P2RY2 P2RY6 PBX1 PECAM1 PLA2G15 PPARD PPARG PROS1 PTGER2 PTGER4 PTGS2 PTK2 PTPN11 PTPN6 RAB14 RAB17 RAB5A RAB5B RAB5C RAB7A RAB7B RAC1 RXRA S1PR1 SCARF1 SGK1 SIGLEC10 SIRPA SIRPB1 SIRPG SIRT1 SLC16A1 SLC2A1 SLC66A1 STAB1 STAB2 TGFB1 TGFBRAP1 THBS1 TIMD4 TYRO3 UQCRFS1 VPS11 VPS16 VPS18 VPS33A VPS39 VPS41 VPS8 XKR4 XKR6 XKR7 XKR8 XKR9
